Paper: PMC10806268 (part 131 of 167)
Source: Rummagene, which extracts columns of genes from supplementary tables. Genes are given as human symbols even where the study used another organism, and not in the table's order.

Column: mmc5.xlsx-h_all_v2022_1_Hs_symbols-Unnamed_638
Genes (267): ABCC6, ABCG4, ABRAXAS1, ACACA, ACBD4, ACSL5, ACTG1, ADAM11, ADGRB3, AMT, APOBR, AQP2, AQP8, ARID4A, ARL10, ARVCF, ATAD3B, ATRIP, ATXN1L, ATXN3, B2M, B4GALT6, BAK1, BCAR1, BDKRB1, BHLHE40, BTBD6, C6, CA1, CABP1, CAMP, CAPN1, CBL, CBLN1, CCDC88A, CCL2, CCN3, CCNB2, CD8A, CD99, CDC27, CDC42, CDK5RAP3, CFHR2, CLINT1, CLPB, CNOT7, COLEC12, COX5A, CRB3, CRNKL1, DCTN3, DDR2, DOC2B, DPP10, DTNBP1, DVL3, DYNC2H1, EDC3, ERRFI1, FBXO31, FERMT1, FGD6, FOXJ2, FZD3, FZD7, FZR1, GFI1, GOLPH3, GRIK3, GRIN2C, GUCY2D, H3-3B, HACD3, HAUS3, HECW2, HIP1R, HK2, HLA-DPA1, HLA-DRB3, HMGB2, HMOX1, HNRNPA1, HNRNPM, HOXA11, HOXA7, HOXC12, HSP90AB1, HSPBAP1, HTR1F, ICAM1, IFIT1, IFNA5, IFNB1, IGF1, IGFBP7, IL13, IL13RA2, IL18, IL21R, IL4, IL6R, IL9, INPP5K, INSL3, INSR, IRF3, ITGAL, ITSN1, JAG2, KANSL3, KCNE1, KCNG4, KEL, KHK, KIF1A, KISS1, KRT1, LAMB2, LIF, LPCAT2, LRP1, LRP8, LRRTM1, LUC7L3, MAT1A, MECP2, MED1, MIF, MRPL36, MX1, MYD88, MYO10, MYO1A, MYOZ2, NASP, NCK2, NDUFS2, NECTIN2, NFKB1, NIN, NLGN4X, NLRC4, NLRP2, NME5, NOS3, NOTO, NPHS1, NPVF, NRBF2, NUP62, OAS1, ODF2L, ONECUT3, OR2AT4, OR3A2, OR5V1, P2RX1, P2RX4, P2RY6, PAM, PBX3, PDGFB, PDGFRA, PDIA3, PENK, PGAP3, PGBD5, PGF, PICALM, PIGY, PIK3CG, PKP4, PLOD3, POLR2G, PRAMEF11, PRAMEF8, PRKACA, PRKCH, PRKDC, PRLH, PROX1, PSEN1, PSG9, PSMB6, PSMD1, PTGS2, PTPN6, PTPRQ, RAB8A, RALB, RARA, RASA1, RASSF2, RFX2, RFX3, RGCC, RMDN3, ROCK1, RORC, RP1L1, RPL31, RPS27A, RSPO2, RYR1, SARS2, SAV1, SEMA7A, SEMG1, SERPINA5, SERPINI1, SGCE, SGSH, SLAMF1, SLC15A3, SLC24A3, SLC30A10, SLC3A2, SLC4A4, SLC6A1, SMAD7, SMC6, SMYD3, SNX1, SOD2, SOX11, SPAG6, SPDYE14, SPI1, SRC, SRGAP1, SUV39H1, SYT5, TAF5, TEX15, TF, TGFB1, TGFB3, TLR8, TMEM231, TNF, TNFRSF11A, TNFRSF1B, TNXB, TRAF1, TRIM44, TRIM54, TRPM8, TRPV1, TSSK1B, UQCRH, USP25, USP29, VN1R4, VPS28, VSTM5, WDR19, WNT10A, WNT3A, WNT4, XCL1, YIPF6, ZFP36L1, ZFP82, ZNF674, ZWILCH, ZYG11B

Column: mmc5.xlsx-h_all_v2022_1_Hs_symbols-Unnamed_639
Genes (273): ABRAXAS1, ACADSB, ACSM5, ACTN1, ACVR1, ADGRB1, ADTRP, AIMP2, AMBRA1, ANKRD27, ANPEP, AP2M1, APLP1, APOC2, APOD, APOE, APPL2, AQP3, ARF3, ARHGAP15, ARPC5, ASIC3, ATF4, ATP2B4, AVPR1B, AXL, B4GALT5, B4GALT6, BAK1, BBIP1, BBS1, BCR, BMI1, BPIFA1, BTK, CA2, CACNA1H, CACNB1, CACTIN, CAPN3, CARD11, CARMIL1, CCDC88A, CCL3, CCN1, CCNE2, CDC40, CDC42, CDK12, CHST10, CLCNKB, CNOT2, CORO1B, CRIM1, CRIPT, CTR9, CX3CL1, CXCR2, CYB5R1, CYRIB, CYTH3, DCPH1, DENND1C, DGAT1, DOC2A, DRAXIN, EIF3E, ENPP7, EPB41L5, EXOC4, EXOSC4, FAM20A, FGD6, FZD4, FZD8, GALNT7, GLUL, GNL2, GRIN2D, GSK3B, GZMB, H1-1, H4C1, H4C3, HAMP, HAP1, HDAC7, HELT, HLA-DMA, HLA-DPB1, HLA-DRB1, HLA-G, HMGB3, HNRNPAB, HNRNPK, HOXA1, HOXA13, HOXB9, HOXC13, HTR2A, ID1, IFI16, IFI35, IFIT3, IFNA6, IL10, IL13, IL16, IL36R, ILK, ING1, INSR, IRF2BPL, IRF4, ITGAM, JAK1, KDM8, KIF16B, KIF20B, KIF2A, KIF4B, KIT, KLHL15, KRT2, KRT6C, LARS1, LIN7B, LRP4, LTA, MAGEA2, MARK4, MAT2A, MCTS1, MDM2, MEF2C, METTL1, METTL3, MFAP1, MIP, MLH1, MOV10L1, MRPL34, MRPL49, MTSS1, MX2, MYH14, MYO1C, MYO6, NAA40, NAIP, NBN, NDUFS3, NEXMIF, NFKB2, NLE1, NLGN2, NLRC4, NPPA, NTRK1, NUSAP1, OAS2, OGFOD2, OR2B2, OSTN, OXTR, P2RX3, P2RX7, PACSIN3, PARN, PAWR, PCBP1, PCDH19, PCK2, PDGFRB, PDXK, PER1, PIGX, PIK3R1, PIK3R3, PILRB, PIP5K1B, PITX3, PIWIL2, PLA2G2E, PLA2G3, PLEKHA1, PPBP, PPME1, PRAMEF17, PRAMEF6, PRKAG1, PRKCI, PRKG1, PSG11, PSG9, PSMB7, PSMD2, PTHLH, PTPN11, PUS1, QTRT1, QTRT2, RAB1B, RANBP2, RARS1, RB1, REEP1, RGS2, RNF213, ROPN1L, RPL32, RPS6KB1, RUBCN, RYK, RYR2, S100A7, SEMG2, SERPINA6, SERPINE2, SFRP1, SFRP4, SH2D2A, SHISA6, SHOC2, SLC35B2, SLC39A7, SLC6A1, SLC6A2, SLC7A5, SLF1, SMAP1, SNRPG, SNX16, SNX2, SOX12, SPG21, SPI1, SPINT1, STT3A, STYX, SYCP1, TAF6, TAOK3, TCF7, TENM3, TET2, TEX12, TFAP2A, TFPI2, TFRC, TGFB2, TGFBR1, TGFBR2, TMEM9B, TMOD1, TNFAIP1, TNFSF4, TP53, TPM1, TRAF2, TREM2, TTLL7, TUBA8, UBOX5, VAMP8, VPS16, VSNL1, WDCP, YBX3, ZFP36L2, ZNF493, ZNF593, ZNF793

Column: mmc5.xlsx-h_all_v2022_1_Hs_symbols-Unnamed_640
Genes (274): ACE2, ACTA1, ACTR3B, ADAT3, ADGRE2, AHI1, AIP, AMDHD2, AMIGO1, ANGPT4, APBA1, APC, APH1B, APOH, APP, AQP1, AQP3, ARF6, ARHGAP15, ARHGAP40, ARSJ, ATF4, ATP11C, ATP13A5, ATP5F1D, ATP5MC1, AVPR1A, B4GALT5, BANF1, BCL11A, BCL6, BDNF, BNIP3L, BRCA1, BST2, C9orf78, CA3, CACNB2, CACTIN, CALM2, CALR, CAMK2A, CASP9, CASQ2, CCDC102B, CCL5, CCND1, CCR2, CD81, CDK16, CDON, CLIP4, CNOT3, COPS3, CSTB, CXCL10, CYTH1, DGKZ, DYNC1H1, DYRK3, E2F8, EID3, ELSPBP1, FBXO31, FEZ2, FGF23, FOXH1, FRMD7, FURIN, FZD8, GAB2, GAL, GLT6D1, GMDS, GPATCH3, GPR137, GPX1, GRHL3, GRIK4, GRK6, GSKIP, GSR, H2AJ, H4C4, HAGH, HAMP, HBA1, HCN1, HDAC1, HELT, HGS, HLA-DMB, HLA-DQA1, HMGB1, HMGN2, HNRNPD, HOXB1, HOXB8, HOXD1, HTR1A, HTR2B, IFI27, IFNA7, IFNK, IGBP1, IGF1, IGSF9, IL12B, IL15, INCENP, INHBB, IRAK1, IRF5, IRGM, ITGAV, ITGB1BP1, ITGB3, ITPR1, JAK2, KCNB2, KCNK16, KCNT1, KIAA1586, KIF18A, KIF3C, KLHL22, KRT3, LAMC2, LCN12, LPIN3, LRP6, LTB, MAN1A1, MAP4K2, MAPK1, MAX, MBTD1, MCIDAS, MFAP1, MFGE8, MFSD1, MID1, MINK1, MKLN1, MLST8, MME, MOAP1, MPDZ, MRPL32, MYD88, MYO5A, MYO7A, NANOS1, NCSTN, NDUFV1, NEDD4, NEK11, NFYA, NOP53, NOX5, NPPB, NRARP, NTMT1, NUCLEOLIN, OAS3, OR12D3, OTUD7B, OXSM, P2RX4, P2RY1, P3H1, PAIP2, PAX5, PCID2, PDGFRB, PDLIM4, PER1, PGF, PGM5, PI15, PIK3C2A, PIK3R2, PIP4K2B, PKN1, PLA1A, PLAAT2, POP5, POU3F4, PPIA, PPP1R10, PRKAA1, PRKAG1, PRKD1, PSMD3, PTH, PTPN1, PURA, PWP2, RAB8A, RAP1A, RBBP8, RBM15B, RELN, ROBO1, ROCK2, ROR1, RPL26, RPL27, RPL34, RPS16, RSPH3, RYR3, S100A8, SCARB2, SCYL2, SDC1, SEL1L2, SELENOT, SENP1, SERPINA7, SFPQ, SLAMF8, SLC25A4, SLC6A2, SLC6A3, SNX4, SOCS1, SOCS3, SP3, SPN, SPNS2, STEAP4, STK3, SUCLG2, SYCE3, TAF1, TAF7, TAOK2, TBC1D14, TCF7L2, TEC, TERF2IP, TEX11, TGFA, TGFBI, TGFBR2, TH, TM4SF20, TMED9, TMIGD1, TMSB4X, TNNC1, TPM2, TRAF2, TRAF3, TRAPPC11, TSEN2, TUBB2A, ULK1, USP17L2, VDAC1, VGLL4, VPS33A, VPS35, VPS50, VWA2, VWC2, WFS1, XPO4, XRN1, ZC3H8, ZNF514, ZNF875, ZYG11B

Column: mmc5.xlsx-h_all_v2022_1_Hs_symbols-Unnamed_641
Genes (271): ABCD3, ACHE, ACTBL2, ACTN2, ADCY9, ADIPOR1, AGBL2, AIRE, ALG2, ANAPC2, ANTXR1, APOC3, APOE, APP, AQP12A, AQP4, AQP6, ARF4, ARHGAP24, ASB4, ASPN, ATM, ATOH1, ATP13A3, ATP5F1B, ATP6V1A, ATXN3, BBS1, BBS2, BCR, BGLAP, BORA, BRSK2, C2CD5, CA4, CAAP1, CACNB3, CASP3, CASR, CCL8, CCN4, CD9, CDCA8, CEACAM6, CGNL1, CHFR, CIITA, CLMP, CLN6, CPSF1, DCAF11, DGKE, DHX29, DLL4, DNAJC1, DNAJC10, DYNC2LI1, ELAPOR1, ERAP1, EXOSC3, F11R, FEZ1, FOXN1, FXR1, GAL3ST1, GATB, GBF1, GDF6, GLDN, GMPR, GPSM3, GRB2, GRIK5, GRK4, GRM1, GRXCR2, GSTM1, GUCY2D, H4C6, HARS1, HDAC2, HGF, HIPK2, HLA-DOA, HLA-DQA2, HMGB2, HMGCS2, HNRNPK, HOXB2, HOXC10, HOXD3, HPCA, HTR1B, HTR2C, IDE, IFNA8, IGF1, IL10, IL15RA, IL18, IL21, IMPA1, ING2, INS, IRF7, ISL1, ITGAX, ITGB2, ITPR2, ITPR3, JAK3, KCNB2, KCNK9, KCTD17, KDR, KIF11, KIF16B, KIF23, KIF5A, KLC2, KLK6, KRT4, LDB2, LEP, LPAR1, LRP5, LRRC7, LY6K, MANBA, MAPK3, MBL2, MDK, MEAK7, MESP1, MKKS, MLF1, MMP2, MRPL11, MRPS17, MTARC2, MTX3, MYO1C, MYO7B, MYOD1, NDEL1, NDST3, NDUFS4, NEURL1, NEUROD1, NFYB, NKX2-1, NOSIP, NOTCH1, NPR1, NR2F2, NRIP1, NSMCE3, ORAI3, P2RX5, P2RY2, PAEP, PCBP2, PCNP, PDGFB, PDHA1, PDZD7, PHOX2B, PI4KA, PIK3CB, PKIB, PKP1, PLP1, POM121, PPP2R2A, PRAMEF7, PRKAG2, PRKCD, PRKCQ, PRKD1, PRKN, PRKRA, PSMC1, PTHLH, PTK2, PTPRB, RAB11FIP4, RAB27A, RAB34, RAC2, RBL1, RBM3, RBMXL1, RBP4, RBPJ, RGMA, RGS9BP, RIMS2, RIOX1, RIPK1, RNF126, RNF2, ROBO2, ROR2, RPL35A, RPLP0, RPS29, RSF1, S100A8, S100A9, SCN1A, SELENOP, SERPINA9, SFRP2, SFTPD, SH3RF3, SKP2, SLAMF8, SLC12A5, SLC2A10, SLC2A4, SLC6A3, SLC6A4, SLF1, SLIT2, SMC1A, SNX7, SORL1, SPHK2, SPI1, SPRR2A, SRC, SRCIN1, SRF, STEAP3, STIM2, STK4, SUCLG1, SYNPO2L, SYT15, TAF2, TAF7, TAF9, TBX18, TCF12, TFDP3, TGFB1, TGFBR2, TGFBR3, TIPE3, TNFAIP1, TNNT1, TPM4, TRAF5, TRIT1, TSSK6, TXK, TYW1B, USB1, USP37, VDAC2, VPS52, WAC, WEE2, WNT5A, ZC3H8, ZFYVE16, ZNF404, ZNF487, ZNF619, ZNF805, ZP4

Column: mmc5.xlsx-h_all_v2022_1_Hs_symbols-Unnamed_642
Genes (267): ACSM5, ACVR1B, ADAP2, AFDN, AJAP1, ANGPTL4, APBA2, APOC3, APOE, AQP5, AR, ARNT, ARSI, ATP6V0A4, ATP6V1D, AVP, BARHL2, BBS2, BCL2, BCOR, BLK, BMP8A, BPI, BRD2, CACNB4, CALM1, CAMP, CASP8, CAV2, CCDC47, CCDC51, CCDC88A, CCM2, CCT6A, CD14, CD151, CD209, CDK17, CEACAM1, CEACAM16, CEACAM19, CHMP3, CLEC4A, CRLF2, CSPP1, CT45A3, CTSA, CUL5, DCSTAMP, DGKD, DOT1L, DPP10, EGLN1, EIF3L, ERMN, ETAA1, EXOC1, FANCM, FBXO31, FOXP3, GNAI3, GNG3, GPR137, GRHL2, GRIN1, GRK5, GRM2, GSTM2, GTF2H4, H2AB2, H2AC6, H3-3A, H3C12, H4C12, HAS1, HCK, HECW2, HELLS, HERPUD2, HES3, HLA-DOB, HLA-DQB1, HMOX1, HNRNPL, HOXB3, HOXD1, HOXD4, HRAS, HTR1D, HTR3A, IDH1, IFNA10, IFNG, IFT25, IGF1R, IL11, IL21, IMPA2, INAVA, INCENP, INHA, INSIG1, IREB2, ITGA1, ITGB1, ITPR3, JAK2, JUP, KDM3B, KIAA1614, KIF5B, KIFC1, KIT, KRT5, LHX1, LHX2, LITAF, LRIG2, MACC1, MAOA, MAP3K11, MAP3K13, MAP9, MAPK4, MBIP, MCM3, MCOLN3, MEGF10, MESP1, MKLN1, MLH1, MMGT1, MMP12, MRPL9, MRPS16, MYO9A, MYOG, NAIP, NANOS3, NDUFS5, NEDD4, NEK2, NFYC, NLGN2, NOTCH2, NPY1R, NR2E1, NR4A1, NRP2, NSD1, NUMA1, OBSCN, OGFOD3, OPRD1, ORM1, P2RX7, P2RY4, PABPN1, PANK2, PCNA, PGK1, PGM3, PI4KB, PIGA, PIGT, PIK3CD, PIRT, PITHD1, PKP2, PLA2G12B, PLA2G3, PLA2G6, PLS1, POLR2D, PPFIA1, PPP1R3B, PPT2, PRAMEF25, PRKCZ, PRKG1, PRR7, PSEN1, PSG2, PSME3IP1, PTPN1, PTPRC, PTPRM, PUS7, QPCTL, RAB12, RAB33B, RAD51, RAP2A, RAPGEF1, RBL2, RBM4, RBPJ, RHPN2, RNF40, RPL36AL, RPLP0, RPS6KA1, RPS6KA3, RSPH4A, RTP3, S100A11, S100A9, SCN1B, SELE, SEMA5A, SERPINB1, SETD2, SFRP1, SGTA, SLC24A3, SLC25A37, SLC2A1, SLC39A4, SLC4A1, SLC6A6, SLCO4C1, SLITRK6, SNX12, SNX9, SP100, SPDYE10, SPHK1, SPN, SRPK2, STK24, STMN1, STYX, SUCLA2, TAF10, TAF4, TARBP2, TCF20, TCIM, TDRD1, TGFB2, TGM2, THAP1, THBS1, TNFAIP6, TNFRSF9, TNFSF13, TNNT2, TP53INP2, TPR, TRA2A, TRAF6, TSC1, TTBK1, TTLL2, TUBB2B, TYK2, UBA52, UBR5, ULK2, VAV2, VDAC3, VPS33A, VPS4B, WNT3A, XBP1, ZNF621, ZNF75D

Column: mmc5.xlsx-h_all_v2022_1_Hs_symbols-Unnamed_643
Genes (269): ABCB1, ACAT1, ACHE, ACOXL, ACVR1, ADAMTS12, ADAMTS9, ADGRE3, AGPS, ANAPC4, ANKRD28, ANO9, ANOS1, APOC4, APOD, AQP8, AQP9, ARCN1, AREG, ARHGAP15, ARHGAP4, ASB2, ATAD5, ATF4, ATP6V1D, ATRAID, AZIN1, B2M, BAX, BBS4, BCL11A, BDKRB2, BIN3, BIRC6, BLOC1S3, BPY2, BRSK1, C7, CA5A, CACNA2D4, CALB1, CALM3, CAPN2, CASP9, CAV1, CAVIN4, CCL1, CCND1, CCNI2, CD19, CD4, CITED1, CLDN5, CLEC2D, CPNE6, CT45A5, CXCL10, DALRD3, DDIT4, DDX47, DGAT2L6, DHRS12, DOK4, DPM1, FER1L6, GLRX2, GNB3, GOSR1, GRIN2A, GRK6, GRM3, GSTM3, H2AB1, H2AC19, H2BC4, H4C11, HAS2, HCLS1, HCN3, HELT, HIF1A, HLA-DPA1, HLA-DQB2, HNRNPU, HOXB4, HOXD10, HOXD8, HP, HPS1, HRH1, HSPD1, HTR1E, HTR4, IFNA13, IFT20, IGF1R, IGF2, IHH, IKZF5, IL12A, IL17A, INHBA, INPP1, INS, ISL1, ITGA2, ITGB2, JAM3, KATNAL2, KCNT1, KIF25, KRAS, KRT6A, LATS1, LCE3D, LIG3, LILRA5, LOXL3, LRIG2, LRRK1, LTF, MAGEC2, MAOB, MAP3K5, MAPK6, MAPK7, MARK4, MDC1, MED31, MEGF11, MEIS3, MKS1, MME, MOV10, MPC1L, MPP1, MRPL1, MVP, NCAM2, NCBP1, NCF1, NDUFS6, NEK11, NF1, NHLH1, NIP7, NOTCH3, NOTO, NPY2R, NR3C1, NR4A1, NRP1, NUDT16L1, OPA1, ORM2, OSBP, OXSM, P2RY6, PAFAH1B1, PBX1, PCDH10, PCSK4, PDHA2, PDX1, PHKG1, PIGC, PIK3CG, PIP4K2A, PLA2G10, PLEC, PLXNA1, POF1B, POU4F3, PPP2CA, PRKCA, PRKCD, PRKDC, PRKN, PROK2, PRTN3, PRUNE1, PSMB11, PSMC2, PSMD13, PSMD4, PTPRJ, PURG, RALB, RAP2B, RARA, RARRES2, RBKS, RC3H2, RD3, RELA, REN, RGCC, RHBDF1, RLIM, RNFT1, RPAP2, RPL29, RPL37, RPS6KB1, RXFP3, S100A12, S100B, SALL1, SCN2A, SELP, SEMA3E, SEMA6D, SEPTIN2, SERPINA7, SERPINB10, SERPINE1, SGIP1, SGK1, SHANK3, SHH, SHROOM4, SIGLEC10, SLC25A22, SLC2A4, SLC3A1, SLC48A1, SLC6A7, SNX9, SOX17, SOX8, SPAG6, SPTA1, SRC, SREBF1, STC2, STYXL1, SULT1A3, TAF11, TAF15, TAF5, TAS1R3, TBC1D5, TCIM, TENM3, TGFB3, THBS1, TM9SF2, TNFRSF14, TNNT1, TNNT3, TRIB3, TSC2, TSG101, TSPO, TTC29, TUBAL3, TWF1, UBXN6, ULK1, VAMP3, VPS72, VRK2, VSIR, XK, YLPM1, ZC3H12A, ZCCHC10, ZFP36L1, ZNF852

Column: mmc5.xlsx-h_all_v2022_1_Hs_symbols-Unnamed_644
Genes (266): ABCC6, ACKR3, ACOT1, ACSM2B, ACTN1, AFDN, AGRN, ANGPTL6, APOE, AQP6, ARL4D, ARRB1, ATP1A1, ATP6V0A2, ATP6V1H, BAK1, BARHL1, BAX, BBS4, BCCIP, BCHE, BCL2, BCL2L1, BDKRB1, BMP4, BOLA2, BPNT2, BRSK1, BTBD18, C8A, CACHD1, CALB2, CAMSAP3, CASP10, CASP3, CBFA2T2, CBLL1, CCL2, CCNB2, CCNJ, CCNP, CD81, CD83, CDK18, CHMP4A, CLEC7A, COX5A, CSNK1E, CUL4B, DAP3, DARS2, DDI2, DDX49, DDX59, DHFR, DHX33, DMGDH, DPP7, DTNBP1, DUSP16, EIPR1, ENPP2, FANCD2, FCN2, FER1L5, FGF19, FN3K, FNIP2, FOXA1, FOXP3, GMPS, GOT1, GRIN2B, GRM3, GSTP1, GZF1, H3C4, H4C3, HAS3, HLA-DPB1, HLA-DQB2, HLA-DRA, HMCES, HOXB5, HOXD9, HPGD, HPN, HRAS, HRG, HS6ST1, HTR1F, HTR5A, HTT, IFNA14, IGBP1, IGFBP3, IL12B, IL18, IL1A, INHBB, INS, INSIG2, INSR, IRS1, ITGA2, ITGA5, ITGB3, IVL, JAK1, KCNA2, KCNK4, KDM8, KIF24, KIF5C, KLF10, KLF15, KLHL7, KMT5C, KPNB1, KRT6B, LAMTOR1, LARS1, LEFTY2, LEP, LHX1, LIMS1, LTK, MAP1A, MAP9, MAPK13, MAPK7, MBD5, MEGF6, MEN1, MKNK2, MME, MMP14, MRPS18C, MSX1, MTUS1, MYCN, MYOZ1, MZT1, NCF2, NCK1, NCK2, NCOR1, NDFIP1, NDN, NDUFS8, NEUROD1, NF2, NHLH2, NIPAL2, NOD2, NOTCH4, NPY5R, NQO1, NRXN3, OPHN1, OR1A1, OSM, OSTN, OVOL2, P2RY11, PAK1, PCARE, PCID2, PDE6D, PDHB, PDIA2, PDLIM4, PEAR1, PGLYRP1, PHKG2, PIGF, PIK3R1, PINK1, PKLR, PLCG1, PLEKHA1, PLK1, PLXNA2, POMK, POU5F1, PPIA, PRAMEF5, PRAMEF6, PRKD1, PRKDC, PSENEN, PSMC3, PSMD7, RAB40C, RABEP2, RARRES2, RBPMS2, RCC2, REL, REN, RFWD3, RHOA, RHPN2, RIPK2, RNF34, ROBO2, RPL37A, RPS6KA3, RTEL1, RWDD1, S100P, SCN2B, SCNN1B, SERPINA10, SERPINB11, SERPINB2, SERPINB6, SHB, SLC12A6, SLC3A2, SLC45A3, SLC6A8, SLC8A2, SLC9A1, SLF2, SNX17, SPRY4, SRC, SREBF2, ST13, STAT1, STIM2, STRADA, SUCNR1, SYNGAP1, TAF12, TAF6, TAOK2, TCEAL8, TDG, TEFM, THY1, TLX1, TMEM127, TMEM59, TNNT2, TNR, TNXB, TRIM46, TRPV2, TSSK1B, TTN, TWIST1, UBE2K, UBE2L3, UCHL5, USP32, VSX1, XCL2, YJU2B, YWHAE, ZCCHC2, ZNF593, ZNF660, ZNF703, ZNF84

Column: mmc5.xlsx-h_all_v2022_1_Hs_symbols-Unnamed_645
Genes (272): A1CF, ACTBL2, ACTN3, AJAP1, ANKFY1, APAF1, APEX1, APPL2, ARAF, AREG, ARHGEF10, ARHGEF15, ATF7IP, ATP1A2, ATP5F1B, ATP5F1C, ATP5F1E, AVP, BABAM1, BBS4, BCAP31, BCL2, C1QBP, C8B, CA2, CAPS2, CARD9, CCDC88C, CCL3, CCN3, CCNB1IP1, CCND1, CCZ1, CDK5R1, CDK5RAP3, CEACAM1, CHMP1B, CNOT9, CTAGE9, CUL3, CUL4A, CYBRD1, CYP2W1, DDX41, DENND1C, DNAJC6, DNTTIP2, DPP10, DUSP22, DYRK3, EFCAB7, EMILIN2, ENTPD6, EPB41L5, EPPIN, EXOSC3, FADD, FAM20C, FBXW7, FHOD3, FIP1L1, FOXI2, GDF5, GEN1, GMCL1, GNG10, GOT2, GPHRA, GPRC5C, GRIN2C, GRM4, H2BC15, H4C8, HDAC2, HDC, HES5, HIGD1A, HK1, HLA-DQA1, HLA-DRB1, HOXB7, HOXD10, HPN, HPS1, HSPA1A, HTR2A, HTR6, IDO1, IFIH1, IFRD1, IFT20, IFT74, IGF1R, IGFBP1, IL13, IL1B, INHBC, INO80, INPP4A, INPP5K, INS, INSRR, ISL1, IST1, ITGA5, ITGAV, ITGB4, JADE1, KCNK2, KIF5A, KIFC3, KRAS, KRT7, LEF1, LHX1, LMO1, LMO4, LRIT3, LTBP4, LYN, MAP2K1, MAP2K4, MAP6D1, MAPK8, MAT1A, MEGF8, METTL1, MFSD1, MIA3, MID1IP1, MLLT6, MMP1, MOB1B, MPP1, MS4A1, MSH6, MSX2, MYOD1, MYOM1, NCF1, NDP, NDUFV2, NEURL1, NEUROD2, NFE2L2, NFIB, NFKBID, NHERF2, NKX2-2, NLRP4, NMNAT3, NR1H4, NRAP, NUCLEOLIN, NUDT12, NUP54, ODAM, OR1D5, OR8U8, OVOL1, P2RX7, P4HA1, P4HB, PARP14, PCSK1, PDGFA, PDGFC, PDK1, PIGA, PIGH, PIGS, PIN1, PKM, PLAA, PLEKHA3, PLS1, PLXNB1, POU5F1, PPP1R11, PPP2R1A, PPP2R2A, PRAMEF9, PRKAG2, PRKCB, PRKCD, PRKD1, PRKRA, PSMC4, PTPN3, PTPN9, PVR, QRICH2, RAB1A, RAB30, RAB7A, RAP1A, RCC2, RDX, REG3A, RELA, REM1, RHOC, RIC3, ROS1, RPAP2, RPL38, RRAS, RTP2, RUFY2, RXRA, S100A8, SCN3A, SDC3, SELENOI, SERPINB12, SERPINB3, SERPINE2, SESN2, SETD2, SFXN1, SHC1, SHH, SLAIN2, SLC1A1, SLC35B2, SLC5A5, SLC8A1, SLURP2, SPHK2, SPRR3, SPTAN1, SRF, SRP9, ST8SIA3, STARD9, STAT3, STATH, SUDS3, SUFU, SYK, SYT3, TAF13, TAF7, TCL1A, TGFBR1, TIAL1, TIAM1, TLX2, TMC5, TNFSF18, TNNT3, TOP2B, TPM1, TRHDE, TRIM27, TRIM67, TSN, TTC3, TUBA4A, TUSC3, TWNK, UBE3A, UPF1, USP5, USP8, VPS13C, WAC, ZBTB7B, ZC3H15, ZNF454, ZNF830, ZNF90

Column: mmc5.xlsx-h_all_v2022_1_Hs_symbols-Unnamed_646
Genes (267): ABCC8, ACAD9, ACADS, ACKR3, APCS, AQP7, ARHGAP22, ATAT1, ATM, ATP1B1, ATRN, AVPR1A, AVPR1B, AXL, BARD1, BCL2L2, BMP6, BRAF, BRD7, C8G, CA7, CALR, CAMKK1, CARD9, CASP4, CASP8, CCDC14, CCDC40, CCL11, CCL3L1, CD22, CD248, CD3G, CDK1, CEP76, CGN, CHMP5, CHST2, CNOT9, COIL, CRACR2A, CRBN, CTNNBIP1, CUL3, CWC15, DACT1, DCP1A, DCUN1D5, DDI1, DEGS1, DPF2, DSN1, EAF1, EHMT1, EIF3E, ELMO1, EXOC1L, FASLG, FGFBP1, FSCB, FURIN, GCC2, GJA10, GMCL2, GPAM, GPD1, GRIN2D, GRK5, GRM5, GRXCR1, GTF2H1, H2BC12L, H4C2, HAVCR2, HCN3, HECA, HES1, HEXA, HHEX, HLA-A, HLA-DQA1, HLA-DQA2, HLA-DRB3, HNRNPM, HOXA1, HOXB9, HOXD11, HRH1, HSPA1B, HTR2B, HTR7, HVCN1, IDO1, IFNA16, IFNG, IGF1, IGFBP2, IGFBP4, IGFBP5, IL2, IL4R, INHA, INPP5A, INS, ITGA2, ITGAX, ITGB1, ITGB1BP1, ITGB3, ITGB5, KCNK6, KCNQ1, KIF5B, KIT, KRT1, KRT8, KRT84, LDB1, LHX3, LIF, LONP2, MAGEB17, MAP2K1, MAP2K2, MAP3K7, MAPK7, MBD4, MCTP1, MEGF9, MEIS3, MKLN1, MMP9, MPP2, MT3, MYDGF, MZB1, NCKAP1L, NDUFB9, NDUFV3, NECTIN2, NEUROG1, NF2, NFIC, NFKBIZ, NHERF1, NKX3-1, NOP53, NPHS1, NR3C1, NRCAM, NRXN1, NUDT2, OR8U9, P2RY12, P4HB, PAF1, PAFAH1B1, PAX2, PBRM1, PCK1, PDE4B, PDE4D, PDGFB, PDK2, PFDN2, PIGC, PIK3R1, PLA2G1B, PLA2G6, PLAU, PLBD1, PLRG1, PLS3, PLXNA4, PLXNB3, POLE4, PPARG, PPM1A, PPP2CA, PRAMEF10, PRAMEF4, PRKCZ, PRKD1, PRM3, PRR7, PSG11, PSMC5, PSMD13, PSMD8, PTCHD3, PTH1R, PTPN11, PTPN6, PYROXD1, RAB5A, RAP1B, RBBP4, RCVRN, RELA, RELB, RGS2, RIPK1, RND2, RNF208, RPL39, RPS27L, RPS6, RREB1, RXRB, S100A10, SCN4A, SCNN1A, SCYL2, SEC22B, SERPINB13, SHANK1, SLC11A1, SLC1A2, SLC25A20, SLC6A9, SLC8A3, SMPD1, SMYD3, SNAP23, SOCS3, SPAG9, SPG11, SPRR2D, SRP14, SSH2, STIM1, STK16, STYXL1, SUMO1, SYTL2, SYVN1, TAF9, TENT4B, TERF1, TGFBR2, THAP12, TJP1, TLN1, TLR2, TMBIM6, TMC7, TMEM120A, TP53, TPM2, TRIM69, TSNAX, TTLL13, TUBA3C, TUBB2B, UBA52, UBQLN2, UBXN8, USP9X, VPS18, VPS35, VWC2, YTHDC1, ZBTB7B, ZFTRAF1, ZNF775, ZNF880, ZNF91

Column: mmc5.xlsx-h_all_v2022_1_Hs_symbols-Unnamed_647
Genes (268): ACVR2A, ACVR2B, ADI1, ADIPOQ, ANKRD37, ANKRD53, APBB1, APMAP, APOE, APPL2, ARHGAP35, ARHGEF7, ARPC5, ATAD3B, ATP1A1, ATP1A3, ATP6V0C, ATP9B, BAK1, BCL2, BCL3, BDNF, BECN2, BMP2, BUB1B, C9, CA6, CACHD1, CACNA1C, CALHM2, CAPRIN1, CASS4, CAV2, CBS, CCL4, CCNP, CCNT2, CD163, CDC50A, CEACAM1, CEP63, CIAPIN1, COA8, COL6A3, CREB3L2, CRIM1, DAZ3, DNAJA1, DNAJB9, EIF6, ENKD1, FMN2, FZR1, G6PC2, GAL, GINS1, GINS3, GLRA3, GOSR2, GPD2, GRM6, GTF2H2, H1-0, H2BC12, H4C5, HFE, HIC1, HIPK2, HLA-B, HLA-DQB1, HLA-DRB4, HM13, HNRNPK, HOXA2, HOXD12, HPX, HSF4, HSPA1L, HTR2C, IFITM1, IFNA2, IFNGR1, IFT57, IGFBP3, IGFBP5, IL12B, IL18R1, IL2RA, IL2RB, ILRUN, ING1, INHBA, INPP5B, INSM1, INSR, ITGAM, ITGB1, ITGB3, ITGB6, ITM2B, JADE1, KCNAB2, KDR, KHDC1, KIF11, KIF5C, KISS1, KLF16, KLF3, KMT2A, KMT2E, KPNA5, KRT2, KRT9, KYNU, L1CAM, L2HGDH, LHX3, LIMK1, LOXL2, LRRC4C, LRRN1, MAGI2, MAP1LC3C, MAP2K2, MAP2K5, MAP3K13, MBD3, MMP12, MMP25, MPP3, MPST, MREG, MRPL44, MRPL57, MST1, MUC1, MUSTN1, MYDGF, MYO3A, NCBP1, NEU1, NEUROD1, NFATC1, NFKBIE, NKG7, NKX6-1, NLRC4, NMB, NMUR2, NOX4, NPPB, NPY4R, NR2E1, NR3C1, NSMCE3, NTN1, NTRK2, OAZ3, OR1E1, OR9G9, OSTN, OTULIN, PAEP, PARD6B, PAX6, PCK1, PDE4D, PDGFRA, PDK3, PDPK1, PDX1, PFN1, PI4KB, PIGF, PIK3CA, PLA2G2A, PLA2G4C, PLCD4, PLCG1, PMP22, PNPLA8, POF1B, PPEF2, PPP3CA, PRKCD, PRKCE, PRKCZ, PROC, PSG4, PSMB11, PSMB9, PSMD9, RAB1A, RABEP1, RACGAP1, RAD51, RALA, RALB, RARA, RECK, RFPL1, RFX2, RNF125, RPL41, RPP21, RPS6KA2, RXRG, S100A1, S100A13, SACK1D, SCG5, SCIN, SCN4B, SDCBP, SERPINB2, SERPINE1, SF3A2, SFTPD, SGK1, SHH, SLC12A2, SLC12A4, SLC4A7, SLC6A11, SLC9A1, SMARCA5, SNAP25, SPIRE2, SRP19, ST6GALNAC6, STK24, STK4, SYK, TAF10, TAOK1, TARBP2, TBX1, TENT5C, TERF2, THBS1, TLN1, TLR1, TMEM38B, TNC, TNXB, TOR4A, TPM3, TRIM27, TRIM49D2, TSC1, TTLL4, TUBB2A, TUSC3, UBASH3B, UBQLN1, UCHL1, USP9Y, VTA1, WDR74, WIPF3, YARS2, YTHDF2, ZCCHC17, ZFP36L1, ZNF660, ZNF772, ZNF789

Column: mmc5.xlsx-h_all_v2022_1_Hs_symbols-Unnamed_648
Genes (257): ACADSB, ACTB, ACTG1, ADAM17, ANO8, APOC3, AQP4, AQP9, ARF5, ARL6, ARPC2, ATAD2, ATP12A, ATP1A2, ATP1A3, ATP4B, ATP7A, AXIN1, BIRC5, BMP7, BMPR1A, BNIP1, CA10, CA7, CALM1, CAMSAP3, CARD11, CASP6, CASQ1, CCL5, CD27, CD300LF, CD84, CDK10, CDK5RAP2, CEP85, CLEC4A, CLEC7A, CRIPTO, CRTAM, CST7, CUL4A, CUTC, CXCL10, CXCL12, DAZ2, DOK5, ELP6, ENTPD4, EXOSC6, FAM20A, FAM3A, FASLG, FBXO38, FCHSD2, FEZF1, FLNA, GAL, GHRL, GLRA3, GPI, GRM1, GRM7, GRSF1, GTF2H3, GZMH, H1-2, H4C13, HAMP, HIF1A, HLA-C, HLA-DQB2, HLA-DRB5, HOXA5, HOXC4, HOXD13, HRAS, HSPA2, HSPA5, HTR3A, HUNK, IAPP, IFT56, IGF1R, IGFBP4, IGFBP6, IL23A, IL2RG, ING2, INPP5D, INSM2, INSR, IRAK1, ITGA10, ITGB2, ITGB3, ITGB7, ITIH5, ITM2A, ITPR1, ITSN1, JAK2, JAM2, JMJD4, KAT6A, KCTD8, KIAA0319, KIF26B, KIFC1, KIFC3, KRT10, KRT3, KYAT3, LARP7, LMX1A, LYZL6, MACIR, MAP2K1, MAP4K4, MAPK1, MDM2, MED1, MED12, MIA3, MICAL3, MLLT1, MLXIPL, MMP13, MPST, MPZ, MRPL2, MRPS35, MTMR2, NAT10, NFATC2, NFX1, NLRP3, NMB, NMS, NPAS2, NPLOC4, NPR1, NPY, NR1I2, NTNG2, NTRK3, NUBPL, NUCLEOLIN, OR1E2, OR5T3, PAK1, PAPSS2, PARD3, PCDHGC5, PCYOX1, PDE2A, PDE4DIP, PDK4, PDPK1, PFN2, PIGH, PIK3CB, PKD2, PLA2G3, PLA2G4A, PLCG2, PLPP1, PLPPR3, PNN, PPM1B, PPP2R1A, PPP3CB, PRKCG, PRKG1, PRKN, PROK1, PTPN14, PTPN2, RAB14, RAB34, RAB6A, RAD18, RAG1, RANBP17, RAP1A, RBBP7, RDX, REPS1, RET, RFPL4AL1, RGS2, RHOH, RIMBP3B, RIPK2, RIPPLY1, RPL36A, RPS6KB1, RTF1, RTN4, S100A10, S100A7, SAA1, SAMD7, SBK2, SCD5, SCGB1A1, SCN5A, SCUBE1, SDCBP, SEMA4C, SEPTIN14, SERPINB3, SHC1, SLC17A1, SLC26A6, SLC4A8, SLC6A12, SMURF1, SPG11, SRP54, STAT3, STC2, STK11, SYCE3, SYMPK, SYNGR3, TAF12, TAOK2, TAOK3, TAS2R3, TBP, TBX18, TERF1, TERT, TFDP3, THBS4, THNSL2, TLR2, TM9SF2, TMEM223, TNF, TPM1, TPM4, TRIAP1, TRIM37, TUBA3C, TUBA4B, TUBG1, TULP3, TWSG1, UHRF1, UNG, VAC14, ZBTB34, ZNF236, ZNF707, ZNF804A

Column: mmc5.xlsx-h_all_v2022_1_Hs_symbols-Unnamed_649
Genes (266): ACTN3, ADAMTS12, ADGRG6, AIRE, APOA2, APOC3, APOD, APPL2, ARF6, ARPIN, ATG9A, ATP1A3, ATP1B1, ATP2B4, ATP5F1C, ATP6V1G1, AXIN2, AXL, BARD1, BCL10, BCL6, BRIP1, BSG, CA8, CALM1, CASQ2, CAV1, CCDC15, CCL7, CCN1, CCN3, CELA2A, CEP135, CEP78, CFAP96, CHCHD2, CHID1, CHST3, CLEC6A, CMTM6, CNTN5, CRLF3, CTAGE1, CTC1, CZIB, DEPTOR, DGAT1, DHDDS, DNAJC5, DUOXA1, DYRK3, EAF2, ECHDC2, ENPP1, ENTPD7, EOMES, EPB41L5, ERAP1, ESS2, FOXK2, FOXN1, FOXP3, FOXRED2, FZD1, GABBR1, GAL, GDE1, GMIP, GPLD1, GPRC5B, GRM2, GRM8, GSK3A, GSKIP, GSPT1, GTF2H4, GTPBP8, GUF1, H1-3, H2AJ, H4C14, HGF, HGS, HLA-DPA1, HLA-DRA, HLA-E, HOXA13, HOXA7, HOXC10, HRG, HRH4, HSP90AA1, HSP90B1, HSPA6, HSPB1, IFNA17, IFNL3, IGF2, IGFBP5, IL20, IL25, IL3, IL4, INCENP, INHBA, INPPL1, INS, IPPK, IQSEC3, IRAK1, IRS1, ITGA6, ITGA8, ITGB8, ITPR2, JAK2, JARID2, KIF25, KIT, KLF4, KMT5B, KRT12, KRT4, L1CAM, LLGL1, LMO4, LRCH4, LRRC49, MAGI2, MAP2K2, MAPK12, MAPK3, MDM4, MEIG1, MLLT3, MMP14, MRGPRG, MRPL4, MSN, MSTN, MTMR1, MXI1, MYOCD, MYOT, NBR1, NFE2L2, NFIA, NKD1, NLRX1, NMBR, NOLC1, NOP53, NRAP, NRF1, NRXN1, NSUN2, NUP35, OR11H7, PAPSS1, PCDHB16, PCDHGC4, PDE3A, PDGFRB, PGAP1, PHOX2A, PIK3C3, PIK3CA, PIK3R1, PINK1, PIP4K2B, PLA2G2A, PLA2G5, PLP1, PLPP2, POLB, PPP1R9B, PPT1, PRDX2, PREX2, PRKAR1A, PRKD1, PROS1, PROX1, PRPS1, PSMC6, PSMD10, PTPN3, RAB27B, RAB36, RAG2, RARA, RBPMS2, RCC2, RFX2, RHCG, RHOBTB1, RNASE2, ROBO1, ROPN1, RPL10A, RPL41, RPLP0, RPS17, RRN3, S100A8, SBF1, SCN7A, SELENOK, SERPINB4, SERPINE1, SHOX2, SLC12A3, SLC17A9, SLC22A3, SLC30A1, SLC36A2, SLC44A2, SLC44A4, SLC4A5, SLC6A13, SLC8B1, SLITRK2, SMAD1, SNCA, SNU13, SOBP, SOWAHC, SRP68, SRRT, STAT5B, STIL, STIMATE, STMP1, STOML2, SUPT3H, TAP2, TAS2R4, TCEA1, TERF2, THPO, THRB, TLR4, TNF, TNFAIP3, TNN, TPM2, TUFT1, TWF1, TYRO3, UBA52, UBAC2, UBQLN4, UPF3B, USO1, USP2, USP5, UVRAG, VPS11, VPS72, WAS, XAB2, YY1AP1, ZBTB48, ZFP36, ZFP41, ZNRF1

Column: mmc5.xlsx-h_all_v2022_1_Hs_symbols-Unnamed_650
Genes (266): ABCC6, ABCC8, ABCG1, ACACA, ACP3, ACP4, ADAM10, ADGRB1, ADGRB3, AKAP17A, ALKBH5, AP3B1, APBB1, APP, ARCN1, ARF6, ATP12A, ATP5MF, ATP6V1H, AVPR1A, AVPR2, BAX, BCKDHB, BCR, BIRC2, BMI1, BMPR2, BNIP3, BRIP1, BRSK1, BSN, BTLA, CA9, CAB39, CAMLG, CAV1, CAV3, CCDC88C, CCL8, CD28, CD3E, CDK11B, CERK, CFAP100, CHST10, CISD1, CLEC2D, COL18A1, CRBN, CROCC, CSRP3, DBF4B, DDRGK1, DIRAS2, DYNC2I1, EFHC2, EIF2AK2, EIF3G, ELOC, ENPP3, ERCC3, ERO1A, EXOC4, EXOSC9, FAM161A, FIP1L1, FNDC4, FUOM, FZD4, GINS2, GORAB, GPHRB, GPR20, GSK3B, H1-4, H2AB2, H3-5, H3C12, HLA-DRB1, HLA-F, HOXA9, HOXC11, HSP90AA1, HTR2A, HTR4, ICA1, IDO1, IFNA21, IFNG, IFRD1, IGDCC4, IGF2, IGFBP3, IGFBP6, IL4, IL4R, ILF3, ILRUN, INHBB, INPP5D, INPP5J, INSIG1, IRAK2, ISL1, ITK, ITPR3, JADE1, JPH4, KATNAL1, KIF17, KIF22, KPNA1, KRT13, KRT20, KRT5, LAG3, LAT2, LEF1, LMX1A, LMX1B, LRSAM1, MAPK7, MBTD1, METTL3, MGAT3, MICAL1, MNAT1, MNX1, MRGBP, MRPS7, MSH6, MT3, MTARC2, MTERF3, MTM1, MYB, MYDGF, MYPN, MZT2B, NBEAL2, NEUROG3, NFASC, NFATC3, NFKB1, NGF, NHS, NKD2, NONO, NOP2, NOP58, NPSR1, NPY1R, NRCAM, NRL, NRROS, NRXN2, OC90, OR11H4, OR1G1, PAK2, PCBP4, PDC, PDE3A, PDE3B, PDLIM1, PELI1, PELI2, PEX11B, PIK3R1, PIN1, PITHD1, PITPNM3, PKM, PLA2G4A, PLCB2, PLPP3, PLXNA1, PRDM8, PRKCE, PRKCQ, PRKN, PRL, PRMT1, PRR7, PRRX1, PSRC1, PTGES2, PTK2, PTPN6, PTPRC, QRSL1, RAC1, RANBP2, RARG, RFX3, RNASE3, RNF146, RNF2, ROCK1, RPL35A, RPLP1, RPS28, S100A9, SCAI, SCN8A, SCNN1B, SEBOX, SELL, SEMA3F, SERPINB3, SERPINB5, SERPINF1, SIRT7, SIX1, SLAMF9, SLC1A2, SLC25A23, SLC25A5, SLC30A2, SLC34A1, SLC7A1, SLIT2, SMAD2, SMAD3, SMARCA5, SMPD1, SMURF2, SNAP91, SOCS7, SOST, SPAG6, SPCS3, SRP72, STAT6, STT3A, TAS2R16, TBXA2R, TDG, TEAD2, TEK, TESK1, TIE1, TKT, TLCD3B, TNR, TOMM70, TP53, TPM3, TRAF2, TRDN, TRPM2, TRPM3, TYROBP, UAP1L1, UBB, UBE2T, UNC13C, UPF3A, USP25, USP50, VCP, VIPAS39, VPS35, WRNIP1, ZC3H12A, ZNF580

Column: mmc5.xlsx-h_all_v2022_1_Hs_symbols-Unnamed_651
Genes (264): ABCE1, ACKR3, ACOXL, ACP4, AHI1, ANTXR2, AOAH, AP4M1, AP5M1, APC, APEX1, APOA1, APOH, AREG, ARHGAP35, ARRB2, ASAH1, ATP1A4, ATP5MC2, AZIN1, BAK1, BAX, BMAL1, BMI1, BRD2, C21orf91, CA11, CABP2, CABS1, CALM1, CALM3, CAMK2D, CAND1, CAPRIN2, CASP1, CASP3, CASP7, CASR, CAV2, CBL, CCL11, CCND1, CD248, CD300E, CDK5RAP3, CEACAM1, CLASP2, CNOT6, COQ6, CXCL10, DACT1, DNAJC3, DYRK2, DZANK1, ELMOD3, ELOB, ESPL1, ETNK2, FOCAD, FOXD4L3, GBA2, GEN1, GNG2, GP6, GPR153, GRM3, GRPR, GSTA1, GTF2H1, H1-5, H2AB1, HACD1, HAUS5, HCAR2, HDGFL2, HK3, HLA-DRB3, HLA-G, HLF, HMBS, HOXA10, HOXC13, HS2ST1, HSD3B7, HSF1, HSPA8, HTR2C, HTR5A, IFNB1, IGFBP1, IL33, IL4R, IL6, ING2, INPPL1, IREB2, IRF4, IRS1, ITGA1, ITGAV, ITPKA, JAK2, JAK3, JCHAIN, JUP, KIF20B, KNG1, KPNB1, KRT14, KRT6A, LAMA2, LAMTOR1, LEF1, LGMN, LRRC19, LRRC8E, LUC7L2, MAPK8, MAPK9, MARCHF1, MIB1, MIXL1, MOCS1, MRC2, MRTFA, MTMR12, MUS81, MX1, MYC, MYD88, MYO18B, NEURL1, NFATC4, NFKBIA, NHERF1, NINJ1, NMNAT1, NODAL, NOG, NONO, NOS2, NR4A2, NRG1, NRL, NSD2, NSG2, NTF4, P2RY12, PAWR, PAX5, PDE4B, PDE7A, PDE8B, PDPK1, PELI1, PEX11A, PEX16, PGLYRP1, PHC3, PHLDA2, PHOX2A, PIGL, PIK3R2, PKD1, PLAUR, PLCB3, PLD1, PLXNA2, PNPLA7, PORCN, PPIA, PPIL3, PPME1, PPP2R5B, PRCP, PRDM1, PRKCZ, PRKD1, PRPS2, PSMB9, PSMD1, PSMD11, PSMD12, PTGFRN, PTPN6, RAB29, RAB6C, RAC2, RAE1, RAN, RANGAP1, RAPGEF6, RASA1, RBPJ, REG3A, RELN, RFX4, RNASE6, RNF2, ROS1, RPLP2, RPS3, RTN4RL2, SAFB, SBK1, SCN9A, SELP, SEMA7A, SERPINB6, SHARPIN, SHISA8, SIX4, SKOR1, SKP1, SLC23A2, SLC30A3, SLC7A2, SLIT3, SMAD3, SNCA, SOD1, SPIRE1, SPTBN5, SRCIN1, SRPRA, SYAP1, SYK, TACO1, TAS2R1, TBX21, TERF2, TF, TFAP4, TFPT, TIPE1, TLE2, TLR3, TMEM108, TNKS, TP53INP2, TP73, TPM4, TSC1, TSLP, TSPY2, TSPYL2, TUBA4B, TUBB2B, UBA52, UBB, UBC, UNC13C, UQCC3, UQCC5, USP9X, VDAC1, WNK1, WNT5B, WWP2, YBX2, ZBTB7B, ZFP36L2, ZNF391, ZRSR2
